Gene lists read by software from the paper's tables and supplementary files (Rummagene). Names were converted to human gene symbols, whatever the organism studied; row order is not kept.

Genes (9): TNFRSF4, VTCN1, CD276, HAVCR2, CD274, IDO1, VSIR, LAG3, ICOS
Column: v1.xml-TABLE_E1-Adenocarcinoma; v1.xml-TABLE_E2-Adenocarcinoma; v1.xml-TABLE_E3-Stage_I

Paper: PMC8073227
